Paper: PMC5050401
Gene lists read by software from the paper's tables and supplementary files (Rummagene). Names were converted to human gene symbols, whatever the organism studied; row order is not kept.

Column: CN-14-749.nxml--Unnamed_0
Caption: **6**  Differentially expressed genes in two or more analyses of antidepressant effects in animal models overrepresenting immune and inflammation related processesCASP8EGR1FASTGFB2TNFSF11
Genes (11): FAS, ERAP1, CASP8, APP, TNFSF11, FYN, SNCA, EGR1, IGSF6, ADM, STX11

Column: CN-14-749.nxml--Unnamed_1
Caption: **6**  Differentially expressed genes in two or more analyses of antidepressant effects in animal models overrepresenting immune and inflammation related processesCASP8EGR1FASTGFB2TNFSF11
Genes (6): EGR1, APP, SNCA, FYN, CASP8, STX11

Column: CN-14-749.nxml--Unnamed_2
Caption: **6**  Differentially expressed genes in two or more analyses of antidepressant effects in animal models overrepresenting immune and inflammation related processesCASP8EGR1FASTGFB2TNFSF11
Genes (13): TNFSF11, EGR1, IGSF6, CASP8, STX11, APP, SNCA, TGFB2, ADM, FAS, ERAP1, RAB6A, SPP1

Column: CN-14-749.nxml--Unnamed_3
Caption: **6**  Differentially expressed genes in two or more analyses of antidepressant effects in animal models overrepresenting immune and inflammation related processesCASP8EGR1FASTGFB2TNFSF11
Genes (5): FAS, CASP8, TGFB2, TNFSF11, EGR1

Column: CN-14-749.nxml--Unnamed_4
Caption: **6**  Differentially expressed genes in two or more analyses of antidepressant effects in animal models overrepresenting immune and inflammation related processesCASP8EGR1FASTGFB2TNFSF11
Genes (6): PLAA, SPP1, TAC1, SAA4, TNFAIP6, ADORA1
